Paper: PMC8724278
Gene lists read by software from the paper's tables and supplementary files (Rummagene). Names were converted to human gene symbols, whatever the organism studied; row order is not kept.

Column: 41392_2021_710_MOESM2_ESM.xlsx-P8944-S3-EXOMISER_GENE
Caption: deletion of the MSH5 gene (c.678_681del, p.Y227Vfs*21) was identified in proband P8944 (Supplementary Table **3**)  Supplementary Materials Table S3-S5
Genes (49): ABCA1, AQP7, NPEPPS, FCGR2A, MSH5, PCOLCE2, ROCK1, CDC16, WDR48, IL17RD, NBPF9, NR2E3, KMT2C, NUP210L, NBPF12, CDC27, USP17L10, MSH3, IZUMO1R, DNAAF5, NOTCH3, HLA-DRB1, USP17L18, USH2A, SVIL, KIF1B, AP3D1, HCN2, RIMBP3C, CPSF1, DAZL, FANCD2, MAP2K3, SH3PXD2B, HERC2, MAN2A1, FBXO47, CFTR, AR, HLA-DRB5, RBMX, JADE1, CD86, PDE6B, CTBP2, HS6ST1, IL6ST, NCOR1, ATP1A1

Column: 41392_2021_710_MOESM2_ESM.xlsx-P7602-S4-EXOMISER_GENE
Caption: deletion of the MSH5 gene (c.678_681del, p.Y227Vfs*21) was identified in proband P8944 (Supplementary Table **3**)  Supplementary Materials Table S3-S5
Genes (50): CATSPER2, HLA-DRB1, DDHD1, ANAPC1, CEP170, HS6ST1, PRKRA, TTN, HDAC4, MAN2A1, CACNA1D, KMT2C, AQP7, CACNA1G, SLC26A4, HLA-DRB5, POLR2J3, SCMH1, FGFR4, ERCC8, RBMX, STRN, BACE1, CACNA1B, ATM, MSH5, SVIL, CDKN1B, CCT3, MEN1, UACA, RYR2, CFD, EHBP1, CTBP2, MAP2K3, MUC6, MDC1, NPEPPS, HERC2, ATAT1, CDC27, NCOR1, DCAF13, PABPC1, MUC4, BMP8A, AGTPBP1, PTDSS1, CDK11A

Column: 41392_2021_710_MOESM2_ESM.xlsx-P7824-S5-EXOMISER_GENE
Caption: deletion of the MSH5 gene (c.678_681del, p.Y227Vfs*21) was identified in proband P8944 (Supplementary Table **3**)  Supplementary Materials Table S3-S5
Genes (50): BMPR1B, HIPK2, UBR4, MAP3K1, SYCP2, AGO4, CDC27, NUP210L, TDRD6, HS6ST1, RBMX, HOXA9, CTBP2, MUC6, KMT2C, NCOR1, MUC3A, PIWIL1, CACNA1B, AQP7, DDX4, MSH5, ATAT1, MUC4, PGR, PABPC1, SCN1A, CATSPER2, ANAPC1, FN1, AKAP9, MDC1, ESRRA, STRN4, H1-10, MOGS, STRC, HLA-DRB5, HLA-DRB1, C14orf39, CDK11A, PRKRA, HMGA2, MAP2K3, CENPF, TESK1, ATP7B, RPS15, MUC20, CACNA1H
